Source: Rummagene, which extracts columns of genes from supplementary tables. Genes are given as human symbols even where the study used another organism, and not in the table's order.

Genes (83): SUOX TFF3 TFF1 STARD10 TMEM210 CIB3 DEGS2 CACNA1H DOP1B EFR3B ABHD11 IFT140 ANXA9 GRIN1 P2RX2 HID1 BCAS1 IQCE TEKT5 MAN1C1 ATP2A3 RHOB SPDEF CNNM4 ELAPOR1 SYNGR2 PRRT3 PCP4 TTC6 SIDT1 CLDN3 RAB15 LRRC26 TOB1 NHERF1 GPR160 CANT1 XBP1 CRIP2 CXXC5 RAB6C CISH SLC9A2 FASN FOXA1 TRIM3 TTC39A GPD1L RHBG KIAA0513 ZBTB42 MZB1 GLOD5 PREX1 ZNF467 ADCY6 RHOH CACNA1I DNASE1 TPRN FBP1 RMND5B TM7SF2 FAM174B RND1 TMEM229B MYRIP ZFHX2 ENTPD8 LDHD PACSIN1 TPO F7 CLU GSE1 RAB26 ABCC5 LARGE1 ALDH6A1 RGL2 CREB3L4 CLIC3 CACFD1
Column: oncotarget-07-3201-s002.docx-8-Ensembl_ID
Caption: and pseudogenes, we have compiled a list of 133 Apo-ERα-dependent lncRNAs (AER-lncRNAs) (Figure 1A, **Supplemental Table 1A**)

Genes (84): FBP1 ALDH6A1 P2RX2 ELAPOR1 ZFHX2 FOXA1 RGL2 GPR160 CACNA1I TM7SF2 SPDEF RND1 MAN1C1 TMEM229B BCAS1 F7 PACSIN1 ADCY6 CANT1 TOB1 TRIM3 ABHD11 SYNGR2 TFF3 ENTPD8 RHBG NHERF1 ATP2A3 TFF1 CISH SUOX CLIC3 CACFD1 TEKT5 GRIN1 DOP1B ZBTB42 GPD1L TMEM210 RAB6C PRRT3 DNASE1 ANXA9 RAB15 IQCE CRIP2 ZNF467 FASN RHOB CLU MYRIP LDHD TPRN CNNM4 ABCC5 CREB3L4 PCP4 LRRC26 HID1 LARGE1 GLOD5 GSE1 CXXC5 SLC9A2 PREX1 CIB3 MAGIX XBP1 TTC6 IFT140 FAM174B EFR3B RAB26 TTC39A KIAA0513 SIDT1 MZB1 STARD10 TPO CACNA1H DEGS2 RHOH CLDN3 RMND5B
Column: oncotarget-07-3201-s002.docx-8-Symbol
Caption: and pseudogenes, we have compiled a list of 133 Apo-ERα-dependent lncRNAs (AER-lncRNAs) (Figure 1A, **Supplemental Table 1A**)

Genes (84): GLIS3 HLA-DOB RAB37 IL6 ROR1 RBMS3 SEC16A CAV1 SERPINB5 COL4A1 PRSS12 RGS20 PDCD1LG2 PRR16 UBASH3B SERPINB7 CORO1B AKR1B1 PRDM1 GPR3 KIRREL1 IL7R MSN IGSF5 BIRC3 ZBTB46 ALDH4A1 B3GNT5 CAVIN1 BATF3 MMEL1 SOX13 TNC NRP2 SFRP1 ITGA6 SERPINE2 ALDH3B2 SMIM5 HMGA2 EVA1A CD44 LRRC8C TLR6 TLR1 FAM171A1 SGTB GRM4 SERPINB8 CXCL8 LOX COL8A1 PRR5L HPX SGK1 ZMIZ1 CAPN9 PTX3 GLIPR1 CXCL3 JAG1 PLEKHD1 FMNL2 S1PR1 ZG16B DPYD ABAT NNMT ETS1 ANXA1 PTGS2 IFI16 P3H2 DSE CXCL2 BICC1 CCDC88A RET FKBP7 IGF2BP3 SNAI2 DZIP1L CAV2 S100A2
Column: oncotarget-07-3201-s002.docx-8-Ensembl_ID_1; oncotarget-07-3201-s002.docx-8-Symbol_1
Caption: and pseudogenes, we have compiled a list of 133 Apo-ERα-dependent lncRNAs (AER-lncRNAs) (Figure 1A, **Supplemental Table 1A**)

Paper: PMC4823100
